Gene lists read by software from the paper's tables and supplementary files (Rummagene). Names were converted to human gene symbols, whatever the organism studied; row order is not kept.

Genes (9): CCL2, IL10, IL13, IL17A, IL2, IL4, IL5, IL6, IL7
Column: bcr1648.nxml--Biological_markers
Caption: A total of **1**  Cytokines are overexpressed in breast cancerIL-1βIL-2IL-4IL-5IL-6IL-7IL-8IL-10IL-12 (p70)IL-13IL-17G-CSFGM-CSFIFN-γMCP-1MIP-1βTNF-α

Paper: PMC1851386
